Gene lists read by software from the paper's tables and supplementary files (Rummagene). Names were converted to human gene symbols, whatever the organism studied; row order is not kept.

Genes (20): RPS5 MMD USP22 PHC3 ATP8B4 UBE3D CLEC16A CELF2 EPB41 ATP23 USP14 TMCC2 KDM4C DENND1A SPECC1 NEIL3 SRPK2 MORC3 SMAD2 SS18L1
Column: 12883_2021_Article_2397.nxml--Host_gene
Caption: A total of 22,4**3**  Top 10 up- and down-regulated DEcircRNAs between patients with ischemic stroke and normal controlsNEIL3MMDATP23MORC3KDM4CSPECC1PHC3USP14TMCC2EPB41CLEC16ASMAD2SRPK2ATP8B4SS18L1CELF2DENND1AUBE3DRPS5USP22

Paper: PMC8464123
